Paper: PMC13547747
Gene lists read by software from the paper's tables and supplementary files (Rummagene). Names were converted to human gene symbols, whatever the organism studied; row order is not kept.

Column: v1.xml-TABLE_1-Name
Genes (6): PFKP LDHA PKM CYP19A1 GPT2 HK2

Column: v1.xml-TABLE_2-Name
Genes (5): PFKP PKM CYP19A1 HK2 GPT2

Column: FSN3-14-e72326-s001.docx-5-TF
Genes (14): SMC3 RAD21 CEBPB SPI1 CEBPA CTCF TAL1 FOS MAX NRF1 JUN JUND STAG1 FOSL2

Column: FSN3-14-e72326-s001.docx-5-TF_1
Genes (16): STAT3 MAZ REST GATA2 ERG FOS TCF12 EGR1 TEAD4 ELF1 EP300 MYC TBP USF1 SRF SPI1

Column: FSN3-14-e72326-s001.docx-6-RBP
Genes (12): DAP3 YTHDF2 DDX21 U2AF2 MSI2 PABPN1 AQR PTBP1 DDX3X CELF2 ALYREF SF3B4

Column: FSN3-14-e72326-s001.docx-6-RBP_1
Genes (13): TIA1 TRMT10A SRSF1 RBFOX2 EIF3B FAM120A ALYREF YTHDF3 CPSF1 SCAF8 YTHDC1 RBM10 CTCF

Column: FSN3-14-e72326-s002.xlsx-fsn372326-sup-0002-TableS9-Gene_Symbol
Genes (1063): TRPC5 CXCL1 SOX13 PRXL2C RBM25 SRSF6 SF3A3 CA9 RPS7 NUP50 RPS25 CXCL12 ELAVL1 PALS1 NDUFAF3 HMGB1 RPS6KB1 PFKFB2 EIF4A3 XRN2 GGH IVNS1ABP CPSF7 RUVBL1 HDAC2 PSMC5 CDH2 RNF130 PITRM1 EGLN2 NECAB3 RRAD RGPD3 FLCN PRDM14 IPO5 EPAS1 GLUL NOS2 TSLP SLC16A1 TRA2A PDK3 CCAR2 CBY1 PTEN PNP TUBG2 RAE1 SLC37A4 BIRC5 HDAC8 ONECUT1 SBSN AKR1A1 INSR MFN2 MET GAPDHS CEP97 USP21 UQCRC2 PC NUP214 EIF3L FOXO3 SHMT2 GAPDH ANXA2 RPL10A RARRES1 U2AF1 METTL3 IGFBP7 FOXO1 ACTA2 LAMTOR5 H3-3B CTNNB1 ARF1 NDUFS8 TEAD1 SKA1 USF1 ZYX CA10 YWHAG HSF1 IGF2BP2 POLG SAE1 ACTL6A WDR26 PSMB4 HSPA9 LMNB1 FOXJ1 RBM14 SNRPF SQLE CAVIN1 SIRT3 RPL12 PDK2 MCL1 JUP KDM1A SPHK1 MPC1 SUPT16H GCK WDCP DDX6 NUP35 PLEC SETD2 ADSS2 TRIM28 ARMC8 CTLA4 HNRNPF SMAD3 UXT PDPR HSP90B1 BTF3 OPA1 RPL9 TWNK SMAD5 SACK1F P2RX7 MT-ND3 KLF4 CDKN1A HK1 TXNIP DSC3 NDUFAF8 PGAM5 IPO9 MDM2 CSTF1 PSMA6 MARK2 SLC25A13 SUN2 RPS3A RPS27A MRPS34 MT-CO2 TEAD4 NUP62 LDHAL6B SLC2A3 RPL8 MR1 HOXA9 CTBP1 IDO1 ZBTB18 OTUB1 PIK3R1 CDKN3 AURKB PDPK1 ALYREF KRT7 SLC25A1 ENO2 GNB4 RPL21 NONO RAB10 PYGB MTOR FASN SQSTM1 NRIP1 PRKAB1 RPL7A DDX17 DDX56 BAX NACC1 PFKFB4 H4C1 KRIT1 TNRC6B SEC13 ALDOC DPYSL2 LATS1 CST6 SKA3 PSMC6 TP73 ARL6IP4 HSP90AA1 BIRC2 NME2 USP7 OTUB2 ACTN1 HSPA1A ACAT2 C5orf24 EDN1 CARM1 CD44 THRAP3 AAAS HMGA2 EIF4B PELI1 MECP2 ANP32E QSOX1 TOP1MT PPARA HIF1A LIN28B YWHAE MB FCHO2 MCM7 SLCO2A1 WWC3 HNRNPUL2 ZNRD2 IDH1 NOLC1 DSG1 KISS1 NFKB2 PDHB KARS1 PDK4 UCHL3 HMG20B SRC FBP1 CS PELP1 EGLN1 PFKP NUP43 HK2 SKA2 LUC7L3 PKLR STS ULK1 SNRPA CPEB4 GPM6A CHKA RPS4X LUC7L2 BCLAF1 DCD LONP1 NDUFB9 RANBP9 PLK4 TWF1 XBP1 GPR35 ATM PCK1 COPS5 NRP1 GNB2 IMMT APOD POF1B FBXW11 FLG2 PAG1 MISP YWHAZ TMEM126B RPL24 VDAC2 CD36 ISL1 NTRK2 HSPB2 SLC45A2 CDK17 IRS2 TUBB PGAM2 ATP6V1E1 MTREX NDRG2 TRIM59 PDHA2 DPF2 PRKCD PRDX1 RALBP1 MUC1 HSPA6 KDM8 APOE FZR1 GCG SIRT1 DECR1 MYH9 SIRT5 CUL4B NDUFA1 NDUFV2 YWHAQ PPP2R1A IDH2 HRNR ACACA NDUFS3 TP53INP1 ABCC1 SERPINA12 SNCA RPL13A RANBP2 ISCU FOXM1 PGM1 TIMMDC1 ADK NCCRP1 DDX5 EZR NFATC1 AHNAK TARDBP RB1 MLLT3 PDGFRB FH S100B ZFP91 OGT RPL19 UQCC3 LEP SALL4 NUP88 ACTN4 SLC25A6 NUP37 AMOTL1 PFKFB3 RPL14 SSRP1 MYH10 ADPGK TK1 FGFR1 NUP42 OTX1 RPL28 GOT1 TXNDC5 NDC1 PTN HDAC1 NUP160 HPR ENO3 GPD1 GPD2 SND1 SEH1L IRS1 BPGM IRF4 NUCLEOLIN PDIA6 NDUFA13 CPT1A TCF7L2 KDM3A SLC16A4 NFE2L2 GREM1 FOXD1 NDUFS6 LDHAL6A SETD5 SEPTIN2 MCMBP CENPU VCP RPS3 PRKACG SUMO1 GOT2 SLTM NUP58 KDM4A LPA ENO1 WTAP IGF2 NDUFS1 SLC5A1 SLC25A10 TP53BP2 ILF3 GID8 DBNL SDHB KLF5 RUVBL2 AKT1 DDX3X SLC25A26 FOS TPR H2BC3 SFN GCKR SSBP1 EGF FBP2 DLAT SLC2A2 PTPN14 SKI PPP2R1B SLC25A27 CD274 NOL10 BRCA1 TP53 MYCN PFKL HNRNPA1 RYR1 RPL22 UBA2 ANXA5 SOCS2 H2BC1 NUMA1 POM121 GLS RACK1 CAD ITGB1 ARID1A NUP54 TRIP6 HAGH KPNA2 PSMA5 DLD RANBP10 CKAP4 SMAD4 PTTG1 KHDRBS3 P4HA1 PPIH USP15 HNRNPR AGER SKP1 CCT2 RTN4 SLC11A2 GYS1 PDCD4 UPF1 PRKAA1 TPP2 EP300 NDUFS7 HSPB1 UBE4B ESYT2 KIF15 ENO4 EGLN3 HSPA4L KDM2B MEX3A ASL C5AR1 PGD SNRPB GNPDA2 DNAH8 FBXW7 GNAI1 PKM TSPO AGO2 SV2B SLC4A4 SMURF2 DSC1 YTHDF3 SETD1A ABHD5 STAT3 MPDZ AMOTL2 LATS2 MFAP2 HSPA8 PIK3CG PIM2 CXCR4 UBAP2L BIN1 FAS G6PD PAX5 SP1 YBX1 P3H3 SLC25A3 H6PD PDCD1 CDC25A HNRNPA2B1 PGM2L1 PPP2R3A GPAT3 TRIM11 EIF3B PRPF40A ANAPC1 MACROH2A1 STAT2 SLC2A1 LIN7C MTDH SENP1 INS STAT1 UGCG TUBA1A RIGI RPL23A SLC16A3 ATP5F1A SLC2A5 SERPINB7 CA2 PRPF8 MLXIP NDUFAF1 RCOR1 STK25 LMNA USP1 HMG20A LGALS3 PIM1 EFHD2 H1-5 PGAM4 TSR1 XRCC5 TKTL1 WWTR1 PSMD6 BRD4 ETS1 NPM1 FTL PIEZO1 BMAL1 HMGB3 PTPA YPEL5 SLC25A51 NUP155 FUBP1 DENND4C PTBP1 LAMTOR1 KL NUDT5 CASP1 PDP1 FOXK2 PPARGC1B AKR1B10 RPL17 PRMT5 RMND5A FOXP3 YY1 ACOT9 STYK1 CLTC PPP2CB KEAP1 ARL5B STK38 PCNA NDUFV1 KPNA1 FLT1 CSNK1A1 TNFSF10 SDHA NR1H4 TGM2 TRIM31 PBRM1 H2AX NUP210 FARP1 PLOD2 HDAC3 NR4A1 NDRG1 PRKAA2 AGRP SEC16A NCOR1 B3GALT5 PRKG1 ADORA1 ZBTB1 KDR NDUFAF5 PRKCA EPRS1 BCL2 TPI1 PGK2 CDK2 PPP2CA FDFT1 HSPH1 H2AC1 PGP ATP6V0C ALDH9A1 CAV1 RAN CBX5 MACIR CXCL8 ESR1 ACLY CAMK2D FBXO7 PPBP ERN1 FSD1 SLC29A1 PSMD2 ZBTB7A HMGA1 NLRP3 MYC EEF1A1 EIF3I GPT2 NFKB1 ALK NME1 PRDX2 CNN2 LIN28A PFKM NUP98 HIPK2 PAICS SHH RPL15 U2AF2 SIK2 PRKAR2B NUS1 COX6A2 CDK9 H4C9 ZBTB35 NDUFS2 ARF3 FOXRED1 MATR3 GID4 WNT5A PRKACB ESRRA RPS2 LHPP EGFR CEBPB HSP90AB1 TGFB1 PNPLA8 DNM1L CHUK IL6 ARAF THBS1 ABCF2 PRL HNRNPL RFC1 CFLAR FTO SLC25A11 PLK1 ZC3HAV1 U2SURP TRAF6 IGF1 MRPL40 CTNND1 ROCK1 SEC23B TNFAIP3 EIF6 DPPA4 EPO NDUFA6 GPI PA2G4 LARS1 MAP2K1 PSME3 POLR2B NUP153 SLC4A1 FUS MBNL1 PRKN AKT3 UCP2 FOXK1 AJUBA IRF6 BZW1 RPL13 MAEA HKDC1 XRCC6 LDHB NDUFB10 RIPK1 ACTR3 MRE11 HNRNPA3 UTP14A RELA GNRH2 MTHFD2 EIF4EBP1 APP HEATR1 PCK2 MLX H2AC14 MYBL2 COPA GTF2I P2RY2 ADSS1 STIP1 KIF2A CCN2 DNMT3B CCDC86 SNRNP70 HDAC4 PDHX RPL18 SLC7A8 LIMA1 RPS11 WDR1 MT-ND2 UBR5 TUG1 NEK2 CIRBP MDH2 MT-ND1 PFKFB1 CEBPA HK3 YWHAB RPS6 STC2 CLOCK MLXIPL PDK1 LIPT2 SFPQ ANGPTL4 PJA2 GSTM3 TGM3 H1-10 PARP1 STK11 MPC2 TRIM21 PPARG TNKS XDH RBM28 TNF OVOL2 STC1 H1-4 SCO2 CMSS1 UGT8 NOX4 SEC61G ACTB MAP4 STUB1 RPL18A SMARCA4 NDUFAF2 NUP107 DYNC1H1 UBC COL4A5 TIGAR CD276 NXNL1 AXIN2 RCOR3 AKT2 RBM10 ERBB2 PML AKR1B1 GSE1 JPT2 PER1 ENTPD5 CTNNBL1 PARP14 TSC1 DEK TNC RNF7 CERS6 MDH1 COX16 KLF8 NUP85 HRAS PGAM1 H2AZ1 LPAR2 SIRT6 JUN SOD2 PPIA GLO1 AIFM1 EZH2 CCT5 DPM1 ALDOA PDHA1 ADCY10 IRF5 LEMD3 PIK3CA NDUFB11 NDUFS4 PLCE1 VHL RPSA SDCBP COX10 TKT PHB2 MKLN1 PSMC2 ZFR CDC42 PRDX6 NOX1 TRIP11 NUP93 SLC25A12 PPP1CA NF2 AMPD3 RPN2 NUP133 CLDN6 TARS1 MBD1 YWHAH FOXO4 PDLIM7 BAZ1B DNAJC10 DDX24 NDUFB3 VDAC1 HMGB2 MICU1 CBFA2T3 GNPDA1 IGF1R SIRT4 EEF2 HSPA4 CIAPIN1 KLF9 TMPO FNDC3B CDCA3 HIF1AN ZEB1 GLUD1 LEMD2 NUBPL IL27 PARK7 CDC20 FOXC1 SKP2 SLC2A6 PPP2R5D VIM IGLL5 NDUFAF4 BAD CYFIP1 GRP KDM4D C1QBP ECD PDIA3 RRBP1 HYOU1 MAGT1 MVD RBBP7 NDUFA11 DHX15 LTF UBP1 TP53BP1 SLC2A4 ALB HSPA5 PTK2 SF3B3 USP28 PATJ RPS8 KDM6A STAG2 ATAD3A ZFP36 MAPK14 PHGDH SERPINA3 G6PC1 FABP5 LIPE ALDOB SFXN1 FOXA2 TUBA1C GIT1 CCDC85C SOX9 BAG3 TEAD3 ATP5F1D USP53 TUBB6 HOXA3 CAT SLC10A1 GSTP1 LDHA TRAF7 SLC25A5 AHR CBL E2F1 HSPD1 PER2 YAP1 VEGFA TRPM7 BECN1 LIF CBX3 PLOD1 KRAS ZNF224 OGDH PKP1 ISLR SRSF3 LDHC SRPK1 ARF4 PGK1 KMT5A MTAP CDK6 NUP188 ALDH3A1 FAM120A SPINDOC FARSB SLC13A5 PTP4A3 KPNB1 FBXO17 PSME4 HACD3 BARX2 PRKACA HCAR1 GFAP NUP205 CPSF6 TP63 PPARGC1A IGF2BP3 BRAF ACMSD IL1B RPL6 NHERF2 SOD1 ARG1 PRKCE KLF10 TFE3 BSG CD28 TRAP1 BCS1L BHLHE40 CFL1 UCP3 CCT4 ERH VIRMA CUL2 RPL36AL PALMD FBXO11
